Source: Rummagene, which extracts columns of genes from supplementary tables. Genes are given as human symbols even where the study used another organism, and not in the table's order.

Genes (2271): A2ML1, AAK1, ABCA1, ABCA3, ABCC4, ABCC9, ABCD1, ABCD4, ABCE1, ABHD1, ABHD15, ABHD4, ABHD6, ABI3, ABTB3, ACACB, ACADL, ACADS, ACADVL, ACAT2, ACBD4, ACCS, ACHE, ACKR3, ACLY, ACOT11, ACOT7, ACOX1, ACP1, ACP5, ACSBG1, ACSF2, ACSL3, ACSL4, ACSM5, ACSS3, ACTL6B, ACTN2, ACTR10, ACTR3B, ACTR3C, ACTR6, ACY1, ADAM22, ADAM23, ADAMTS9, ADAT1, ADCK2, ADD1, ADD2, ADD3, ADGRA3, ADGRG1, ADI1, ADM, ADO, ADPRH, ADSS2, AEBP1, AFF2, AFG1L, AGAP2, AGFG2, AGGF1, AGT, AGTRAP, AHCYL1, AHNAK, AJM1, AK1, AKAIN1, AKNA, AKT3, AKTIP, ALAS2, ALDH1L1, ALDH3B1, ALG10, ALOX15B, ALS2, AMN1, AMPH, ANAPC1, ANAPC16, ANG, ANGPTL4, ANK1, ANKMY2, ANKRD34B, ANKRD34C, ANKRD46, ANKS1B, ANKS3, ANXA1, ANXA2, ANXA3, ANXA6, AP1AR, AP1G2, AP1S1, AP1S3, AP2M1, AP5M1, APAF1, APBA1, APLNR, APOBEC3G, APOBR, APOE, APOM, APOOL, APP, APPL2, AQP1, AQP4, AREL1, ARFGEF2, ARG2, ARHGAP20, ARHGAP44, ARHGEF11, ARHGEF6, ARHGEF9, ARID5A, ARIH1, ARL4C, ARL6, ARL6IP4, ARL8B, ARMC10, ARMC12, ARMC9, ARMCX1, ARMCX3, ARMCX5, ARPC1B, ARPP19, ARPP21, ARRDC2, ARSK, ASCC2, ASCL5, ASNSD1, ASTN2, ATAD1, ATG2A, ATL1, ATN1, ATOH8, ATP1A1, ATP1A2, ATP1B1, ATP2A2, ATP2B2, ATP2B3, ATP2C1, ATP5F1C, ATP5MC2, ATP5MC3, ATP6AP2, ATP6V0B, ATP6V0D1, ATP6V1A, ATP6V1B2, ATP6V1C1, ATP6V1D, ATP6V1E1, ATP6V1G2, ATP6V1H, ATP8A2, ATP9A, ATR, ATRAID, ATRN, ATRNL1, ATXN10, ATXN7L3, ATXN7L3B, AUH, AVL9, AXDND1, AXIN1, AXL, B3GALNT1, B3GALT2, B3GNT4, B4GALNT1, B4GALT4, B4GALT5, B4GALT6, BABAM1, BAG6, BASP1, BAZ1A, BBOX1, BBS2, BBS7, BCAR3, BCAS2, BCAT1, BCAT2, BCHE, BCL10, BCL11A, BCL2, BCL2L12, BCL3, BCL6, BDH2, BEND4, BEND6, BEST1, BEX1, BFAR, BLOC1S1, BLOC1S2, BLOC1S6, BLTP2, BMAL2, BMF, BMPR1B, BMPR2, BRAT1, BRI3BP, BRMS1L, BST2, BTBD10, BTBD3, BTF3L4, BTG2, BZW2, C10orf105, C11orf42, C11orf87, C14orf93, C17orf75, C19orf18, C19orf44, C1QL3, C1QTNF5, C1R, C1RL, C1orf198, C1orf216, C1orf74, C2orf80, C4A, C4B, C5, C5orf22, C5orf63, C6orf52, C8orf58, C9orf43, C9orf50, CA1, CAB39, CABYR, CACNA1E, CACNB1, CACNB4, CACNG2, CACNG3, CADM2, CADPS, CALB1, CALCOCO2, CALM1, CALM3, CAMK2N2, CAMK4, CAMSAP1, CAMTA1, CAND1, CAP2, CAPG, CAPRIN2, CARS1, CASC3, CASKIN2, CASP4, CASTOR1, CBLN1, CC2D1A, CCDC126, CCDC13, CCDC136, CCDC191, CCDC69, CCDC8, CCK, CCND3, CCNDBP1, CCR2, CCR6, CCS, CCSAP, CCSER2, CCT2, CCT4, CCT5, CCT6A, CCT6B, CCT8, CD200, CD300E, CD72, CD81, CD99, CD99L2, CDC123, CDC40, CDC42EP3, CDC42EP4, CDH12, CDH13, CDH18, CDH22, CDH8, CDHR1, CDK14, CDK2, CDK5R1, CDK5R2, CDK9, CDKL2, CDKL5, CDKN1A, CDKN2D, CDRT4, CEBPB, CEBPD, CELF4, CENPN, CEP112, CEP131, CEP68, CEP76, CERS1, CERS6, CERT1, CFAP210, CFAP276, CFAP300, CFAP410, CFAP43, CFAP53, CFAP70, CFAP96, CFI, CGNL1, CGREF1, CHD3, CHFR, CHGB, CHI3L1, CHI3L2, CHIC1, CHM, CHML, CHMP2A, CHMP4B, CHP1, CHRAC1, CHRM3, CHRNA3, CHRNA7, CHST14, CHSY1, CIAO2B, CIAPIN1, CIB1, CIRBP, CISD1, CITED2, CLCN4, CLDN5, CLDN7, CLEC2B, CLEC4E, CLEC5A, CLIC1, CLN3, CLN6, CLPB, CLSTN2, CLTC, CLU, CLUL1, CLVS1, CLVS2, CMAS, CMC4, CMKLR1, CMPK2, CMTM3, CNNM2, CNOT12, CNR1, CNST, CNTN4, CNTN6, CNTNAP1, CNTNAP5, COG2, COL21A1, COL25A1, COPE, COPS2, COPS3, COPS5, COPS8, COQ4, COQ7, COQ9, CORO1B, CORO2A, COTL1, CP, CPE, CPEB3, CPEB4, CPLX2, CRACD, CRB2, CREB3L4, CREG2, CRH, CRHBP, CRLF1, CRPPA, CRTAP, CRYL1, CSE1L, CSF1, CSNK2A1, CSNK2A3, CSRNP1, CSRNP2, CSRNP3, CSRP1, CSTB, CSTF2, CTDSP1, CTF1, CTNNAL1, CTNS, CTPS1, CTSH, CUL2, CUL3, CXCL1, CXCL16, CYB5R3, CYBC1, CYCS, CYFIP2, CYP11A1, CYP21A2, CYP24A1, CYP26A1, CYP26B1, CYP2J2, CYP4F11, CYP4F3, CYRIB, CZIB, D2HGDH, DARS1, DCAF10, DCAF15, DCAF6, DCAKD, DCTN2, DCTN5, DCX, DCXR, DDAH2, DDB2, DDHD2, DDIT4, DDX1, DDX10, DDX17, DECR1, DEF6, DENND5B, DEPP1, DERL2, DGKI, DHCR24, DHRS12, DHRS3, DHRS4, DHRSX, DHX36, DHX58, DIRAS1, DIRAS2, DISP1, DLAT, DLEC1, DLG3, DLGAP1, DMXL2, DNAAF5, DNAJA1, DNAJA2, DNAJA4, DNAJC18, DNAJC24, DNAJC27, DNAJC28, DNAJC6, DNALI1, DNM1, DNM1L, DOCK3, DOP1B, DPF1, DPM3, DPP7, DPYSL3, DRAM1, DRC3, DRC8, DSC2, DSE, DSTN, DSTYK, DTHD1, DTX2, DUSP12, DUSP22, DUSP3, DVL2, DYM, DYNC1I1, DYNC1LI1, DYNC2H1, DYNC2I2, DYNLRB2, DYNLT3, DYRK1A, DYRK2, DZIP1L, EAF1, ECE1, ECH1, ECHDC2, ECI1, ECI2, ECT2, EDF1, EEF1D, EEF1E1, EEIG2, EFEMP2, EFNB1, EFR3B, EHBP1, EHD2, EHD3, EID2, EIF1AX, EIF2AK2, EIF2B4, EIF2D, EIF3B, EIF3G, EIF3M, EIF4A2, EIF4E2, EIF4E3, EIF4EBP1, EIF4EBP3, EIF4G2, EIF4G3, EIF5A, ELAVL2, ELAVL4, ELF4, ELMOD1, ELN, ELOB, ELOVL4, ELOVL6, EMC1, EMD, EML3, EML5, EMP1, EMP3, ENC1, ENHO, ENKD1, ENO2, ENOPH1, ENTPD2, ENTPD4, ENTREP1, EPB41L1, EPB41L3, EPDR1, EPHA5, EPHA7, EPHA8, EPHB2, EPHB3, EPHX1, ERBB2, ERCC6L2, ERFE, ERLEC1, ESS2, EVA1C, EWSR1, EXOC6, EXOSC10, EXTL2, EZR, FAABTP, FAAP20, FADS1, FADS2, FADS3, FAIM2, FAM107A, FAM135B, FAM167B, FAM181A, FAM181B, FAM186A, FAM187A, FAM193A, FAM20B, FAM234A, FAM3A, FAM3C, FAM78B, FAN1, FARSB, FAS, FAU, FAXC, FBF1, FBL, FBLN7, FBRS, FBXL2, FBXL20, FBXO11, FBXO25, FBXO28, FBXO40, FBXO9, FBXW7, FCAR, FCGRT, FCN1, FCSK, FDXR, FECH, FEN1, FES, FGD4, FGF12, FGF13, FGF9, FGFR3, FHOD3, FKBP10, FKBP4, FKBP5, FLNA, FLRT1, FLRT3, FMC1, FMN1, FMO2, FMO3, FNDC5, FOCAD, FOXD4L3, FOXJ1, FPGS, FRAS1, FRMD8, FRMPD4, FRRS1L, FRY, FSTL3, FTCDNL1, FTO, FUZ, FXYD1, FXYD5, FYRD1, FZD9, G3BP2, G6PC3, GABARAP, GABARAPL1, GABBR2, GABRA1, GABRB2, GABRB3, GABRD, GABRG2, GAD1, GAD2, GADD45B, GAK, GALNT14, GALNTL6, GAMT, GAP43, GARS1, GAS2, GATC, GATD1, GCC2, GCDH, GCNT1, GDAP1, GDE1, GDF1, GDF15, GDPD1, GDPD2, GEM, GFAP, GFER, GFM1, GFM2, GFOD1, GFPT1, GGCT, GGH, GHDC, GIGYF1, GIMAP5, GJA1, GLI2, GLI4, GLRA2, GLS, GLT1D1, GLUL, GMDS, GMEB2, GMPR, GMPS, GNA12, GNAI1, GNAI2, GNB1, GNB2, GNG2, GNG3, GNL3, GNPNAT1, GOT1, GOT2, GPALPP1, GPBAR1, GPD1L, GPHRB, GPLD1, GPNMB, GPR108, GPR158, GPR180, GPR22, GPR26, GPR35, GPR37L1, GPR4, GPR61, GPR63, GPRASP1, GPRASP2, GPRASP3, GPRIN1, GPSM1, GPSM3, GPT, GPT2, GPX1, GRAMD1A, GRAMD1C, GRAMD2B, GREM2, GRIK1, GRIK3, GRIN2A, GRIN2B, GRIP1, GRM1, GRM3, GRM8, GRPEL1, GRTP1, GSDMD, GSK3B, GSKIP, GSTM2, GSTM4, GSTM5, GSTP1, GTF2IRD2, GTF2IRD2B, GTF3C5, GTPBP4, GTPBP6, GTPBP8, GUCD1, GUCY1B1, GULP1, GVQW3, GYG2, GYPC, GZMM, H1-2, HAAO, HACE1, HADHA, HADHB, HAPLN1, HAPSTR1, HAUS4, HBA1, HBA2, HBB, HBD, HCCS, HCN1, HDAC1, HDAC2, HDAC9, HDGFL3, HDX, HECTD1, HECTD4, HECW1, HEMK1, HEMK2, HENMT1, HEPH, HERC3, HES1, HES6, HEXD, HEY2, HEYL, HIF3A, HILPDA, HINT1, HIRIP3, HK3, HLA-C, HLA-DMA, HLA-DPB1, HLA-F, HLCS, HMG20B, HMGCR, HMGCS1, HMGN4, HNRNPA0, HNRNPM, HNRNPUL1, HOGA1, HOMER1, HOOK1, HPF1, HPR, HPRT1, HS3ST2, HS6ST2, HSBP1, HSD17B14, HSF1, HSP90AB1, HSPA13, HSPA4, HSPA4L, HSPB6, HSPB8, HSPBAP1, HSPH1, HTR2A, HTRA1, HUNK, HVCN1, HYAL2, HYCC2, HYI, HYOU1, IARS1, IARS2, ICE1, ICMT, ID4, IDH3A, IFI16, IFI27L2, IFI35, IFITM2, IFITM3, IFNAR2, IFNGR1, IFNLR1, IFT140, IGF1, IGFBPL1, IL10RB, IL17D, IL17RB, IL17RC, IL18, IL1R1, IL1R2, IL2RG, ILK, ILRUN, IMMT, INA, INIP, INPP4B, INPP5F, INSIG2, IPCEF1, IQCK, IQCN, IQSEC1, IRAG1, IRX3, ISCA1, ITFG1, ITGA5, ITGAL, ITGB1BP1, ITGB4, ITGB8, ITPK1, ITPKB, ITPKC, ITPR1, ITPRIP, IZUMO4, JAKMIP1, JAKMIP2, JAZF1, KANK1, KANSL1, KAT8, KAZALD1, KBTBD8, KCMF1, KCNA1, KCNA2, KCNA3, KCNC1, KCNC2, KCNC3, KCND2, KCNH1, KCNH6, KCNH7, KCNIP4, KCNJ12, KCNJ3, KCNK1, KCNK3, KCNQ3, KCNS2, KCNS3, KCNV1, KCTD5, KCTD8, KDM3A, KDM4B, KHDRBS2, KHK, KIAA0408, KIAA1143, KIAA1549L, KIF19, KIF21A, KIF3A, KIF3C, KIFAP3, KIFBP, KLC1, KLF15, KLF8, KLHL12, KLHL13, KLHL21, KLHL24, KLHL29, KLHL42, KLHL7, KPNA1, KRABD5, KRCC1, KRI1, KRT222, KRTCAP2, KXD1, KYAT1, LAIR1, LANCL3, LARGE1, LASP1NB, LCAT, LCN10, LCN12, LCN2, LCN6, LEO1, LFNG, LGALS3, LGALS9, LGALSL, LGI2, LGI4, LGMN, LHCGR, LIFR, LIG4, LILRB3, LIMK2, LIMS1, LIX1, LMBR1, LMNA, LMOD1, LMTK2, LNP1, LNPEP, LNX1, LONRF2, LPP, LRFN5, LRIG1, LRP10, LRP2BP, LRP4, LRP8, LRPAP1, LRPPRC, LRRC23, LRRC38, LRRC49, LRRC59, LRRC69, LRRC75B, LRRC8B, LRRN4, LRRTM1, LRRTM2, LRRTM3, LSM11, LSM14A, LSM3, LSP1, LTAP1, LTBR, LTF, LY6G5B, LY6G5C, LYL1, LYPLAL1, LYRM7, LYSMD1, MACF1, MACROD1, MAF1, MAFF, MAGED1, MAGI1, MAK16, MAL2, MAN1A2, MAN2B1, MAP1A, MAP2K1, MAP2K4, MAP3K5, MAP7D2, MAPK13, MAPK8, MAPK9, MAPKAPK2, MAPKAPK3, MAPKAPK5, MAPRE2, MARCHF3, MARCHF4, MARK1, MASTL, MAX, MBD5, MBTPS2, MCF2, MCPH1, MCTP1, MDFIC, MDGA2, MDH1, MDH2, MED15, MED22, MED25, MEIOC, MEPCE, METAP1, METTL21A, METTL25B, MFNG, MFSD6, MGAT1, MGAT3, MGST1, MICAL2, MID2, MIDN, MIEF1, MIGA1, MIIP, MINAR1, MINDY3, MIP, MKKS, MKNK2, MKRN1, MLC1, MLKL, MLLT11, MLLT3, MMAB, MMP24, MMP9, MOB1A, MOB3A, MOB4, MOSMO, MOSPD3, MOV10, MPC2, MPP3, MPZL2, MRAP2, MRAS, MROH1, MRPL28, MRPL3, MRPL30, MRPL38, MRS2, MS4A14, MS4A4A, MS4A6A, MSANTD3, MSH2, MSI2, MSN, MSRB1, MT1A, MT1E, MT1F, MT1G, MT1M, MT1X, MT2A, MTA2, MTCL3, MTFR1L, MTHFD2L, MTM1, MTMR3, MTMR6, MTMR7, MTMR9, MTOR, MTPN, MTSS2, MTUS2, MTX2, MUC1, MUTYH, MVB12A, MX1, MXD4, MXI1, MXRA8, MYBPC1, MYCBP2, MYH10, MYO1B, MYO5A, MYOM1, MYOZ2, MYT1L, NAA15, NAALADL1, NADSYN1, NAGLU, NALCN, NAP1L2, NAP1L3, NAP1L5, NAPB, NAPG, NARS1, NAV3, NBEA, NBEAL2, NCEH1, NCKAP1, NCOA7, NCR3LG1, NDEL1, NDFIP1, NDFIP2, NDRG2, NDRG3, NDUFS1, NDUFS4, NECAB1, NECAP1, NECAP2, NEDD4L, NEDD9, NEGR1, NEK11, NEK8, NEK9, NELFA, NELFE, NELL1, NETO1, NETO2, NEXMIF, NF1, NFATC1, NFATC2, NFKB2, NFKBIA, NGLY1, NHSL1, NHSL2, NIBAN2, NINJ1, NIP7, NIPA2, NKAIN2, NKG7, NKIRAS1, NLGN1, NLGN4X, NLK, NLRP2, NME3, NME4, NMNAT2, NMUR2, NNAT, NOLC1, NOSIP, NPAS3, NPEPPS, NPHP1, NPIPA2, NPIPB15, NPIPB2, NPL, NPPC, NPRL3, NPTN, NPTXR, NRAS, NRCAM, NREP, NRXN2, NRXN3, NSF, NSUN2, NT5C, NT5C1A, NT5DC2, NTAQ1, NTN5, NTPCR, NTRK2, NUDT15, NUP155, NUP188, NUP93, NUPR1, NUS1, NWD1, NXPH1, NXPH2, NXPH4, NXT1, NYAP1, NYAP2, OCIAD1, ODAD1, OGDHL, OLA1, OLFM3, ONECUT2, OPA1, OPCML, OPLAH, OR1F1, ORAI3, OSBPL11, OSBPL2, OTOS, OTUD6B, OXER1, OXNAD1, OXR1, P2RX1, P3H1, PAAF1, PABPC1L2A, PABPC1L2B, PAFAH1B1, PAK1, PAK3, PAM, PAMR1, PANK1, PANK2, PANX1, PAPLN, PAQR3, PAQR7, PARD3, PARM1, PARP10, PARPBP, PATZ1, PAXX, PBX4, PBXIP1, PCDHA5, PCDHA8, PCDHAC2, PCDHGC4, PCED1A, PCK1, PCMT1, PCNX1, PCNX2, PCP4, PCP4L1, PCSK2, PCTP, PCYT1A, PCYT2, PDCD2, PDE10A, PDE1A, PDHB, PDHX, PDIK1L, PDLIM4, PDLIM7, PDS5B, PDSS2, PDXP, PDZD7, PEAK3, PEG3, PELP1, PER1, PFKL, PFKP, PFN2, PGAM4, PGAP4, PGLS, PGM2L1, PGP, PGRMC2, PHACTR1, PHB2, PHETA2, PHEX, PHF11, PHF21B, PHF24, PHGDH, PHKB, PHKG1, PHLPP1, PHLPP2, PHYHD1, PHYKPL, PIGX, PIK3CB, PIP4K2C, PIP5K1B, PIP5KL1, PITPNA, PITPNB, PKN1, PLA1A, PLA2G12A, PLAA, PLAAT4, PLAT, PLBD2, PLCB4, PLCD1, PLCD3, PLCL2, PLCXD2, PLCXD3, PLD2, PLD5, PLEC, PLEKHB2, PLEKHF1, PLEKHO2, PLIN1, PLIN2, PLIN4, PLIN5, PLK2, PLOD2, PLPP5, PLPPR4, PLPPR5, PLSCR1, PLSCR3, PLSCR4, PLTP, PLXNA4, PLXNB1, PLXNB2, PMF1, PML, PMPCB, PNKP, PNMA8A, PNOC, PNP, PNPLA7, PODNL1, PODXL2, POGLUT3, POLR2B, POLR2D, POLR2J, POLR3GL, PON2, POU2AF3, POU5F1B, PPARA, PPFIA1, PPFIA2, PPM1E, PPM1H, PPM1L, PPP1R14B, PPP1R35, PPP1R3F, PPP1R42, PPP1R7, PPP2CA, PPP2R2C, PPP2R3B, PPP2R5D, PPP2R5E, PPP3CB, PPP3R1, PPP4R4, PPTC7, PRDM10, PRDX6, PRELP, PRICKLE1, PRKAA2, PRKACB, PRKAR1A, PRKCB, PRKCE, PRKCSH, PRKCZ, PRKD2, PRKD3, PRKDC, PRKG2, PRKX, PRMT2IP, PRNP, PRODH, PROM1, PRPF31, PRPS1, PRR16, PSD3, PSEN2, PSKH1, PSMB8, PSMB9, PSMD7, PSME2, PSTPIP1, PTCD2, PTDSS1, PTGR2, PTPN1, PTPN18, PTPN20, PTPN22, PTPRCAP, PTPRO, PTPRR, PTPRT, PTTG1IP, PUS1, PUS7L, PWP1, PXDC1, PYCARD, PYGB, PYROXD1, PYROXD2, QPCT, R3HDM1, RAB11A, RAB11FIP2, RAB13, RAB27A, RAB27B, RAB33A, RAB34, RAB39A, RAB39B, RAB3B, RAB3C, RAB3GAP1, RAB3GAP2, RAB5IF, RAB6A, RAB6B, RAB9B, RABAC1, RABGAP1L, RABIF, RAD1, RAD23B, RAD50, RALB, RAMP1, RANBP3, RANBP6, RANGAP1, RAP1GDS1, RASAL2, RASD1, RASGRF1, RASGRF2, RASGRP1, RASL12, RASSF1, RAVER1, RBBP5, RBFOX1, RBFOX2, RBM14, RBM17, RBM18, RBM38, RBM42, RBM4B, RCAN2, RCCD1, RDH12, RDH13, RDH5, RECQL5, REEP1, REEP5, RELA, RELCH, RELL2, RENBP, REPS2, RERE, RETREG2, RFK, RFX1, RFX2, RFX4, RFXANK, RGCC, RGMB, RGS1, RGS17, RGS4, RGS7, RGS7BP, RGS8, RHBDD3, RHBDF1, RHOBTB3, RHOC, RHOT1, RHOT2, RIC8B, RIMKLA, RIMKLB, RIMS1, RIT1, RLBP1, RNASE2, RNASE4, RNASEH1, RNF11, RNF123, RNF135, RNF14, RNF145, RNF150, RNF168, RNF175, RNF19B, RNF2, RNF40, RNF41, RNGTT, RNMT, RNPEP, RNPEPL1, ROBO2, ROBO3, ROM1, RPGR, RPL18, RPL23, RPL23A, RPL28, RPL35, RPL8, RPLP0, RPP40, RPS11, RPS14, RPS15, RPS16, RPS19, RPS2, RPS25, RPS27L, RPS5, RPS6KA6, RPS6KC1, RRAGB, RRAS, RREB1, RSPH1, RSPO3, RTCA, RTL8A, RTN1, RTN3, RTN4, RUFY1, RUNDC3B, RUNX3, RXRA, RYR2, RYR3, S100A10, S100A11, S100A12, S100A16, S100A8, S100A9, S1PR1, S1PR3, SAMD1, SAMD12, SAPCD1, SARS1, SART1, SAT2, SATL1, SC5D, SCAMP1, SCAMP2, SCAMP4, SCAMP5, SCARA3, SCFD2, SCG5, SCHIP1, SCN11A, SCN2A, SCN2B, SCN3A, SCN8A, SCOC, SCRG1, SCRN2, SCRN3, SDC3, SDC4, SDCCAG8, SDHAF4, SDS, SEC14L2, SEC23A, SEC61G, SEH1L, SELENBP1, SELENOI, SELENON, SELENOO, SELL, SEMA3C, SEMA4B, SEPHS2, SEPTIN6, SERAC1, SERF1A, SERF2, SERINC1, SERINC3, SERPINA3, SERPINB6, SERPING1, SERPINI1, SERTAD3, SERTAD4, SEZ6L2, SF3A2, SF3B4, SFTPA2, SGF29, SGIP1, SGSH, SGTA, SGTB, SH3BP5, SH3GL1, SH3GL2, SH3KBP1, SH3TC1, SHARPIN, SHISA9, SHLD1, SIDT1, SLC10A5, SLC11A1, SLC12A5, SLC12A6, SLC14A1, SLC15A3, SLC16A14, SLC18B1, SLC22A5, SLC25A12, SLC25A14, SLC25A18, SLC25A26, SLC25A29, SLC25A32, SLC25A37, SLC25A39, SLC25A40, SLC25A44, SLC25A46, SLC26A5, SLC27A4, SLC2A13, SLC2A14, SLC2A4RG, SLC30A9, SLC32A1, SLC33A2, SLC35B4, SLC35G1, SLC36A1, SLC37A2, SLC38A10, SLC39A1, SLC39A10, SLC3A2, SLC41A2, SLC43A3, SLC44A2, SLC4A10, SLC4A8, SLC51A, SLC51B, SLC52A3, SLC60A1, SLC67A2, SLC6A15, SLC7A14, SLC7A2, SLC8A1, SLC8A3, SLC8B1, SLC9A2, SLC9B2, SLCO4A1, SLCO5A1, SLIT3, SLITRK1, SMAP1, SMARCB1, SMG6, SMIM10, SMIM13, SMIM17, SMIM18, SMIM32, SMO, SMOX, SNAP25, SNAP91, SNCA, SNORC, SNRNP35, SNRPA, SNTA1, SNTG1, SNX10, SNX25, SNX33, SNX4, SOAT1, SOCS3, SOCS5, SORBS3, SOX2, SOX9, SPAG17, SPAST, SPATS2, SPIN3, SPMIP5, SPN, SPOUT1, SPRING1, SPRY3, SPTSSB, SQLE, SQOR, SRD5A1, SRD5A3, SREBF1, SRGN, SRP19, SRPK1, SRPK2, SSTR1, ST8SIA4, STAM, STARD10, STARD3, STAT4, STAT5A, STAU2, STEEP1, STK39, STMN2, STMN4, STOM, STON1, STON2, STOX2, STRADA, STRAP, STS, STX12, STX2, STXBP5, STXBP5L, SUB1, SUCLA2, SUFU, SULT1B1, SULT1C4, SULT4A1, SUMF2, SUMO3, SUPT5H, SUPT6H, SUPV3L1, SV2A, SV2B, SV2C, SVOP, SYCE2, SYCP2, SYDE1, SYNDIG1L, SYNGR1, SYNJ1, SYP, SYT1, SYT13, SYT14, SYT2, SYT3, SYT4, SYTL4, SZRD1, TAB3, TAC1, TAF10, TAF4B, TAFA2, TAFAZZIN, TANGO6, TARS1, TATDN1, TBC1D1, TBC1D17, TBC1D2B, TBC1D30, TBC1D9, TBCCD1, TBL1X, TBL3, TBX6, TCAF1, TCEAL7, TCHH, TCP1, TCP11L1, TCTA, TDP1, TDRD5, TEAD1, TEAD3, TECPR1, TEKT1, TEKT3, TENM1, TENM3, TEX261, TFDP2, TGFB1, TGFB2, TGIF1, TGIF2, TGM2, THAP7, THOC3, THSD7B, THY1, TIMM8A, TIMP3, TIPIN, TIPRL, TIRAP, TLCD3B, TLK1, TLL1, TLN1, TLR2, TLR4, TM2D3, TM4SF1, TMCC1, TMCO4, TMED1, TMEFF1, TMEM115, TMEM117, TMEM129, TMEM130, TMEM14A, TMEM150A, TMEM161B, TMEM169, TMEM170A, TMEM176A, TMEM178B, TMEM181, TMEM182, TMEM183A, TMEM214, TMEM216, TMEM219, TMEM222, TMEM231, TMEM238L, TMEM253, TMEM256, TMEM33, TMEM35A, TMEM50B, TMEM69, TMEM70, TMEM71, TMEM80, TMEM94, TMEM97, TMIGD3, TMT1A, TMUB1, TNFAIP1, TNFRSF10B, TNFRSF14, TNFRSF1A, TNFRSF21, TNFSF10, TNFSF12, TNFSF13, TNIP1, TNIP2, TNS2, TNS3, TOB2, TOGARAM1, TOGARAM2, TOMM20, TOMM70, TOR1A, TOX3, TP53BP1, TP53BP2, TP53I13, TPBG, TPD52, TPD52L2, TPGS2, TPPP, TRABD, TRAF3IP2, TRAPPC6A, TRAPPC6B, TRDN, TREML1, TREX1, TRHDE, TRIAP1, TRIM21, TRIM22, TRIM23, TRIM37, TRIM39, TRIM47, TRIM58, TRIM72, TRIM8, TRIOBP, TRIP10, TRIP6, TRMT2A, TRMT2B, TRMT6, TRNP1, TRNT1, TRPC5, TRPM8, TRPS1, TRPT1, TSC22D2, TSC22D4, TSEN34, TSFM, TSGA10IP, TSKU, TSPAN13, TSPO, TSPYL4, TSPYL5, TTBK2, TTC16, TTC19, TTC21A, TTC38, TTC39A, TTC39B, TTC9, TTLL3, TTLL6, TTYH1, TUBA1A, TUBA1B, TULP3, TUNAR, TUSC3, TUT1, TXN2, TXNDC9, TYW2, U2AF1, UAP1L1, UBALD2, UBASH3B, UBE2D2, UBE2G1, UBE2K, UBE2QL1, UBE2V2, UBE3C, UBFD1, UBLCP1, UBQLN1, UBQLN2, UBR3, UBTD1, UBXN1, UCHL1, UCHL5, UCK2, UNC13A, UNC80, UNC93B1, UNG, UNK, UPF1, UPK3BL1, UQCC6, UQCRC2, UQCRFS1, USF2, USP12, USP32, USP40, USP53, USP9X, UTP3, UXS1, VAMP5, VAMP8, VASP, VBP1, VDAC1, VDAC3, VEGFB, VENTX, VIM, VKORC1L1, VLDLR, VMO1, VNN1, VPREB3, VPS13A, VPS50, VSIR, VSNL1, VSX1, VTA1, VWA3B, VWC2, WASF1, WASF2, WASHC2C, WDR12, WDR13, WDR38, WDR41, WDR47, WDR49, WDR7, WDR77, WDR81, WDR82, WDR83OS, WDR90, WDR93, WNT2, WSB1, WSCD2, WWP1, XAB2, XK, XKR4, XKR6, XKR7, XPNPEP3, XRCC3, XRRA1, YAP1, YARS1, YBX3, YJU2, YPEL5, YRDC, YWHAB, YWHAG, YWHAH, YWHAZ, ZBTB11, ZBTB16, ZBTB42, ZBTB48, ZC3H15, ZC3H3, ZC3H4, ZC4H2, ZDHHC1, ZFAND1, ZFAND3, ZFP1, ZFP30, ZFP36L2, ZFP69B, ZFPL1, ZFYVE21, ZFYVE9, ZHX3, ZIM2, ZKSCAN2, ZMAT1, ZMAT2, ZMAT5, ZMYND15, ZNF138, ZNF174, ZNF205, ZNF217, ZNF22, ZNF239, ZNF25, ZNF268, ZNF274, ZNF296, ZNF329, ZNF358, ZNF385B, ZNF385D, ZNF395, ZNF407, ZNF429, ZNF438, ZNF444, ZNF462, ZNF510, ZNF511, ZNF524, ZNF557, ZNF567, ZNF570, ZNF577, ZNF581, ZNF626, ZNF675, ZNF691, ZNF699, ZNF711, ZNF714, ZNF737, ZNF774, ZNF830, ZNF860, ZNF91, ZNFX1, ZNRD2, ZNRF3, ZSCAN26, ZWINT, ZYG11B
Column: ACEL-17-e12819-s002.csv--Ensembl_Gene_ID
Caption: This profile consisted of only 100 upregulated and 117 downregulated genes (Supporting Information Table **S2**)  Click here for additional data file

Paper: PMC6156541 (part 1 of 2)
